Paper: PMC11893646
Source: Rummagene, which extracts columns of genes from supplementary tables. Genes are given as human symbols even where the study used another organism, and not in the table's order.

Column: 41231_2024_189_MOESM2_ESM.xlsx-B_Identified_proteins-Genes
Genes (412): FCN2 EEF1A2 ALB C4A THBS1 GP1BB LCAT FN1 PLG PTGDS SERPING1 APCS LGALS3BP ENO1 CAT PRG2 NCAM1 C1RL ITGB3 FGA VWF PPIA TGFBI GSR IGF2 SPARCL1 CFP RNASE1 TAGLN2 ALDOA CFHR5 FAH TUBB CDHR2 NECTIN1 APOL1 EFEMP1 PF4 TALDO1 CD44 C1QC CA2 COL6A3 KRT1 CSF1R FCGR3A GPLD1 VIM AMBP FSTL1 LDHA ITIH4 SAA4 SERPINF2 C3 VCL RARRES2 F12 SSC5D SERPINA4 CNDP1 FETUB HGFAC SERPINC1 APOA1 KLKB1 ITIH3 ANGPTL6 IGFBP1 GLIPR2 SPP1 MINPP1 CHI3L1 C5 FGG VTN FCGBP OLFM1 PIGR C8A PLTP PVR IDH1 APMAP MMP2 SPARC MMP14 PZP ADH1B ASL IGFALS CST3 APOD GOT1 CD5L PLXDC2 CFHR3 FTL SERPINA6 LOC102724971 GPT CFHR1 NEO1 PCYOX1 ICAM3 ICOSLG APOM KRT10 ACY1 IGFBP2 ABCA1 GGH SFTPB TNXB CTBS SRGN ADAMTSL2 FBN1 F13A1 TUBA4A F10 HSP90B1 PKM MPO H4C1 IGF1 ITGB1 AZU1 MSLN OAF HBD APOC4 PI16 F5 VCAN ITGA2B HSPA8 HPD ACTN1 PROC IGLL1 GRN TTR MRC1 RNASE4 BHMT RAP1B LILRA3 PTX3 ECM1 GSN SLPI COMP APOA2 CLEC11A MYL6 CD93 HRNR PFKL IGL BLMH TYMP ADH4 F13B ALDOB ORM1 ADIPOQ H1-4 LUM ICAM2 GC CRTAC1 CST6 NID1 ALDH1A1 PROCR C1R SERPINA5 KRT2 YWHAG ROBO4 F9 MYH9 TFPI CTSB FLT3 VASN CFB CP PSMA3 KRT9 CA1 HRG CTSD C1orf56 VCAM1 ZYX SERPINF1 MASP2 MCAM PRDX2 PLA2G2A COL18A1 ABI3BP SERPINA7 BCHE VNN1 LYVE1 F11 TF APOC2 ANPEP MSN CXCL1 APOE LTBP1 FBLN1 ZNF518A INHBE APOF FCN3 CETP SAA1 PTPRJ CD14 ASS1 ANG ADAMTSL4 PRSS3 SERPINA1 LILRA2 GP1BA LPA CPN2 DBH CLU SOD3 MST1 GPX3 PON3 RNASE2 CDH5 ALCAM ITIH2 CD59 IL1RAP APOH C1QA LDHB CFHR4 APOB PSMB6 SELENOP F7 CCL14 TKT NRP1 HAMP SLC3A2 SERPINA3 PGLYRP2 BTD PGK1 APOA4 S100A9 S100A8 B2M MAN1A1 CTSZ IGFBP3 C4BPB CFL1 HBA1 MMRN1 DSG2 CFH LCP1 CRP BST1 TPM4 CHL1 HSP90AA1 PON1 PSMA6 KRT16 AZGP1 ADGRG6 PDLIM1 CPN1 ENPP2 AFM CLEC3B TNC RBP4 F2 HSPA5 TIE1 IGFBP6 KHSRP PPBP CFI HPR LTF PROZ PROS1 FBP1 C1QB COLEC11 PLA2G7 SPINK1 C8B NOTCH3 CTSG SERPINA10 TLN1 ORM2 CNTN1 MBL2 QSOX1 C1S FLNA PSAP IGFBP5 APOC3 HBG2 CADM1 LYZ CFD FBLN5 C8G KPRP TPI1 H3-3A PCSK9 ADAMTS13 GAPDH CSPG4 KIT WARS1 THBS4 GPI VSIG4 IGFBP7 HBB LRG1 PRG4 KRT5 FGB LRP1 INHBC PFN1 TFRC SELL CD163 AOC3 CD248 AGT APOC1 PSMA1 C7 CRISP3 A1BG WDR1 HPX PEPD C2 SVEP1 ALDH16A1 SERPIND1 SAA2 C6 CDH13 MDH1 DPEP2 C4B PCOLCE GSTO1 A2M KNG1 HP YWHAZ C9 CAMP SPP2 CDH6 REG1B COL6A1 ITLN1 JCHAIN ITIH1 ILF3 TIMP1 MASP1 ATRN SHBG EFEMP2 MARCO HABP2 CPB2 C4BPA REG3A HSPG2 LAMP2 FGL1 AHSG FCGR2A CFHR2 LBP ELANE IGFBP4 ICAM1 MGP

Column: 41231_2024_189_MOESM2_ESM.xlsx-E_Unique_proteins_per_group-Genes
Genes (42): PCYOX1 CST6 TKT PLA2G2A CAMP PRSS3 KRT10 ICAM2 PRG2 PF4 PFN1 REG1B MRC1 CCL14 F7 C1orf56 CTSZ FLNA VNN1 ANGPTL6 PLA2G7 NCAM1 HAMP KIT SLPI FTL IGFBP7 IGL TPM4 CD93 ADGRG6 PPIA SFTPB SAA2 DPEP2 SPP2 VCL CA2 TLN1 INHBC ICOSLG SVEP1

Column: 41231_2024_189_MOESM2_ESM.xlsx-F_Significant_different_prots-Genes
Genes (10): ITIH3 C9 CRP ORM1 SAA2 HAMP LBP CAMP LRG1 MASP2
